Source: Rummagene, which extracts columns of genes from supplementary tables. Genes are given as human symbols even where the study used another organism, and not in the table's order.

Genes (456): AAGAB, ACBD3, ACSL4, ADAR, ADCY1, ADCYAP1R1, ADK, AFF2, AFG2A, AGMAT, AGRP, AKAP19, ALG3, ALG9, ALK, ALKBH1, ALPP, ANGEL2, ANKRD24, ANKRD34A, ANKZF1, ANP32E, ANTXR2, AP2S1, APOB, ARHGAP15, ARHGAP20, ARHGEF3, ARL17B, ARL6IP4, ATG4D, ATP11B, ATP1A2, ATRNL1, AURKB, B4GALT7, BCORL1, BFAR, BHLHE41, BLCAP, BMP1, BTF3L4, BTNL8, BUD13, C14orf39, C16orf90, C1QBP, C1QTNF1, C1QTNF9B, C1orf198, C22orf42, C8orf34, C9orf153, CACNA1F, CAPS2, CASP10, CBX1, CCBE1, CCDC102A, CCDC38, CCL28, CCN1, CCN2, CCNF, CCT3, CD86, CDC23, CELSR2, CENPK, CFAP299, CFH, CH25H, CHD2, CHIT1, CHST14, CIB4, CIT, CLCNKA, CNGA1, CNOT12, CNTROB, COA5, COA6, COLEC12, COPS3, COQ9, CORO6, CPSF2, CPT2, CRY1, CTC1, CTDNEP1, CTSC, CXorf58, CYBB, CYGB, CYLC2, CYP27C1, CYP3A43, DBF4, DCN, DDX50, DDX56, DECR2, DEFB123, DGAT2, DGKK, DMGDH, DMXL1, DNAAF3, DNAI1, DSG1, DSN1, DTX1, DYNC2I2, ECEL1, EEF1A1, EIF3D, ELAPOR1, EMSY, ENOX2, ENTPD1, ENTPD5, EPB42, EPN3, ESRP1, EXTL1, EZR, F11R, F8, FAM185A, FAM89A, FANCD2OS, FBXO43, FGFR4, FGFRL1, FMO3, FOXD3, FOXE1, FOXJ2, FOXN3, FRAS1, FRAT1, FUT9, G3BP2, GABRA6, GABRB1, GAL, GAPVD1, GC, GEN1, GFI1, GGCT, GLYAT, GNA13, GOLGA6L2, GOLGA7, GOLT1A, GOPC, GP5, GPRIN3, GRHL2, GRIN2A, GRIN2C, GRK6, GRPEL2, GSN, H1-8, H3C1, H3Y1, HBP1, HDGF, HEPHL1, HMGA2, HMGCS2, HRH1, HS1BP3, HS6ST1, HS6ST2, HSP90AB1, HSP90B1, HYAL2, ICOSLG, IGF1R, IKBKG, IL17F, IL18, IL36RN, INVS, IRF2, ITGA11, ITGB2, IYD, JUNB, KCNH6, KIAA1958, KIF16B, KNG1, KRCC1, KRT25, KRT77, KRT85, KRTAP13-2, KRTAP4-12, KRTAP5-7, KYNU, LACC1, LARGE1, LEP, LEPROTL1, LHFPL2, LINGO1, LOC122539214, LOC124906010, LRP2, LRRC7, LTBP1, LY6G6D, LYLDT1, LYSMD4, MACROD2, MAT1A, MBD1, MC3R, MDGA2, MEGF6, MEIKIN, MEIS1, METTL3, MFGE8, MFSD11, MGAT5B, MICAL3, MMACHC, MMP20, MMP25, MNS1, MOXD1, MRPL17, MRPL41, MTCL2, MTMR9, MTUS1, MYH3, MYLK4, MYRFL, NAB2, NARS2, NBPF9, NCKAP5L, NDUFA12, NDUFAF6, NEBL, NFILZ, NHEJ1, NHLRC4, NKAIN3, NKX2-6, NOXA1, NPC2, NPR1, NPR3, NR4A3, NSFL1C, NSMCE2, NT5C2, NT5DC3, NUP50, NVL, NXF1, OR2AG1, OR2F2, OR2L5, OR52E5, OTOA, PALS1, PANX3, PARVG, PAX1, PCDHA9, PCDHGA6, PCF11, PCID2, PCNA, PDE3B, PDGFRB, PDS5B, PEX3, PEX5, PFKFB3, PGAM1, PGBDF, PHF23, PHGR1, PHTF1, PHTF2, PI15, PIERCE1, PKP4, PLA1A, PLEKHH2, PLXDC1, PMS1, POLR2J2, PPAN, PPIF, PRDM12, PRDM4, PRICKLE1, PRKAR2B, PRKN, PRPF38A, PSD, PSMB2, PSMB9, PTGDS, PTMS, PTPN7, PTPRN, PTPRQ, RAB11FIP2, RAD23A, RCSD1, REEP2, REG4, RELN, RFTN2, RNF14, RNF32, ROR2, RPA3, RPL6, RPL8, RRAGD, RRM2B, RTKN2, RTN4IP1, RWDD2A, RYR3, S1PR4, SCML4, SCN2A, SEMA6D, SERAC1, SF3A1, SFRP5, SFTPB, SGK3, SH3BP4, SLC10A2, SLC10A7, SLC26A2, SLC26A6, SLC30A6, SLC37A4, SLC44A3, SLC49A3, SLC5A11, SLC6A11, SLC6A7, SLCO3A1, SMC2, SMIM20, SMIM47, SMOC1, SMYD5, SNAI2, SNAP29, SNX20, SORL1, SPA17, SPATS2L, SPMIP4, SPNS1, SPRYD7, STAG2, STPG1, STRADB, SULT2B1, SYT3, TAF11, TAF11L14, TAF11L7, TANC1, TAX1BP1, TENM3, THAP12, THOC2, TIPE2, TM4SF5, TMC8, TMED4, TMEM235, TMEM268, TMEM41A, TMEM53, TMEM63A, TMPRSS7, TMX1, TNFRSF21, TNFRSF8, TNKS2, TONSL, TP53I3, TPBGL, TRA2B, TRARG1, TRHDE, TRMT13, TRMT2B, TRPS1, TSPYL1, TSR2, TTBK1, TTC24, TTC39A, TTC6, TTC8, UBE2B, UBE2I, UBE2W, UBL4B, UMAD1, USE1, USF2, USP17L3, VAV3, VEZT, VPS54, WDFY3, WDR33, WSCD2, WT1, WWC1, XRCC5, XYLB, ZBTB44, ZBTB8A, ZCRB1, ZEB1, ZEB2, ZMYND19, ZNF280C, ZNF385C, ZNF385D, ZNF488, ZNF491, ZNF496, ZNF556, ZNF574, ZNF678, ZNF830, ZNF844, ZNF891, ZNF99, ZSCAN32
Column: 41467_2025_60096_MOESM3_ESM.xlsx-3A_vs_vehicle-Ensembl

Genes (451): AAGAB, ACBD3, ACSL4, ADAR, ADCY1, ADCYAP1R1, ADK, AFF2, AFG2A, AGMAT, AGRP, AKAP19, ALG3, ALG9, ALK, ALKBH1, ALPP, ANGEL2, ANKRD24, ANKRD34A, ANKZF1, ANP32E, ANTXR2, AP2S1, APOB, ARHGAP15, ARHGAP20, ARHGEF3, ARL17B, ARL6IP4, ATG4D, ATP11B, ATP1A2, ATRNL1, AURKB, B4GALT7, BCORL1, BFAR, BHLHE41, BLCAP, BMP1, BTF3L4, BTNL8, BUD13, C14orf39, C16orf90, C1QBP, C1QTNF1, C1QTNF9B, C1orf198, C22orf42, C8orf34, C9orf153, CACNA1F, CAPS2, CASP10, CBX1, CCBE1, CCDC102A, CCDC38, CCL28, CCN1, CCN2, CCNF, CCT3, CD86, CDC23, CELSR2, CENPK, CFAP299, CFH, CH25H, CHD2, CHIT1, CHST14, CIB4, CIT, CLCNKA, CNGA1, CNOT12, CNTROB, COA5, COA6, COLEC12, COPS3, COQ9, CORO6, CPSF2, CPT2, CRY1, CTC1, CTDNEP1, CTSC, CXorf58, CYBB, CYGB, CYLC2, CYP27C1, CYP3A43, DBF4, DCN, DDX50, DDX56, DECR2, DEFB123, DGAT2, DGKK, DMGDH, DMXL1, DNAAF3, DNAI1, DSG1, DSN1, DTX1, DYNC2I2, ECEL1, EEF1A1, EIF3D, ELAPOR1, EMSY, ENOX2, ENTPD1, ENTPD5, EPB42, EPN3, ESRP1, EXTL1, EZR, F11R, F8, FAM185A, FAM89A, FANCD2OS, FBXO43, FGFR4, FGFRL1, FMO3, FOXD3, FOXE1, FOXJ2, FOXN3, FRAS1, FRAT1, FUT9, G3BP2, GABRA6, GABRB1, GAL, GAPVD1, GC, GEN1, GFI1, GGCT, GLYAT, GNA13, GOLGA6L2, GOLGA7, GOLT1A, GOPC, GP5, GPRIN3, GRHL2, GRIN2A, GRIN2C, GRK6, GRPEL2, GSN, H1-8, H3C1, H3Y1, HBP1, HDGF, HEPHL1, HMGA2, HMGCS2, HRH1, HS1BP3, HS6ST1, HS6ST2, HSP90AB1, HSP90B1, HYAL2, ICOSLG, IGF1R, IKBKG, IL17F, IL18, IL36RN, INVS, IRF2, ITGA11, ITGB2, IYD, JUNB, KCNH6, KIAA1958, KIF16B, KNG1, KRCC1, KRT25, KRT77, KRT85, KRTAP13-2, KRTAP4-12, KRTAP5-7, KYNU, LACC1, LARGE1, LEP, LEPROTL1, LHFPL2, LINGO1, LRP2, LRRC7, LTBP1, LY6G6D, LYLDT1, LYSMD4, MACROD2, MAT1A, MBD1, MC3R, MDGA2, MEGF6, MEIKIN, MEIS1, METTL3, MFGE8, MFSD11, MGAT5B, MICAL3, MMACHC, MMP20, MMP25, MNS1, MOXD1, MRPL17, MRPL41, MTCL2, MTMR9, MTUS1, MYH3, MYLK4, MYRFL, NAB2, NARS2, NBPF9, NCKAP5L, NDUFA12, NDUFAF6, NEBL, NFILZ, NHEJ1, NHLRC4, NKAIN3, NKX2-6, NOXA1, NPC2, NPR1, NPR3, NR4A3, NSFL1C, NSMCE2, NT5C2, NT5DC3, NUP50, NVL, NXF1, OR2AG1, OR2F2, OR2L5, OR52E5, OTOA, PALS1, PANX3, PARVG, PAX1, PCDHA9, PCDHGA6, PCF11, PCID2, PCNA, PDE3B, PDGFRB, PDS5B, PEX3, PEX5, PFKFB3, PGAM1, PGBDF, PHF23, PHGR1, PHTF1, PHTF2, PI15, PIERCE1, PKP4, PLA1A, PLEKHH2, PLXDC1, PMS1, POLR2J2, PPAN, PPIF, PRDM12, PRDM4, PRICKLE1, PRKAR2B, PRKN, PRPF38A, PSD, PSMB2, PSMB9, PTGDS, PTMS, PTPN7, PTPRN, PTPRQ, RAB11FIP2, RAD23A, RCSD1, REEP2, REG4, RELN, RFTN2, RNF14, RNF32, ROR2, RPA3, RPL6, RPL8, RRAGD, RRM2B, RTKN2, RTN4IP1, RWDD2A, RYR3, S1PR4, SCML4, SCN2A, SEMA6D, SERAC1, SF3A1, SFRP5, SFTPB, SGK3, SH3BP4, SLC10A2, SLC10A7, SLC26A2, SLC26A6, SLC30A6, SLC37A4, SLC44A3, SLC49A3, SLC5A11, SLC6A11, SLC6A7, SLCO3A1, SMC2, SMIM20, SMOC1, SMYD5, SNAI2, SNAP29, SNX20, SORL1, SPA17, SPATS2L, SPMIP4, SPNS1, SPRYD7, STAG2, STPG1, STRADB, SULT2B1, SYT3, TAF11, TANC1, TAX1BP1, TENM3, THAP12, THOC2, TIPE2, TM4SF5, TMC8, TMED4, TMEM235, TMEM268, TMEM41A, TMEM53, TMEM63A, TMPRSS7, TMX1, TNFRSF21, TNFRSF8, TNKS2, TONSL, TP53I3, TPBGL, TRA2B, TRARG1, TRHDE, TRMT13, TRMT2B, TRPS1, TSPYL1, TSR2, TTBK1, TTC24, TTC39A, TTC6, TTC8, UBE2B, UBE2I, UBE2W, UBL4B, UMAD1, USE1, USF2, USP17L3, VAV3, VEZT, VPS54, WDFY3, WDR33, WSCD2, WT1, WWC1, XRCC5, XYLB, ZBTB44, ZBTB8A, ZCRB1, ZEB1, ZEB2, ZMYND19, ZNF280C, ZNF385C, ZNF385D, ZNF488, ZNF491, ZNF496, ZNF556, ZNF574, ZNF678, ZNF830, ZNF844, ZNF891, ZNF99, ZSCAN32
Column: 41467_2025_60096_MOESM3_ESM.xlsx-3A_vs_vehicle-Gene_Name

Genes (362): AADAT, AATF, ABCB11, ABHD8, ADAMTSL3, ADCY1, ADISSP, AHNAK2, AK4, AK6, ALPP, ANGEL2, ANGPTL2, ANKRD29, ANOS1, AP3B1, APOC2, ARFGEF3, ARSB, ATP6AP2, ATP6V1C2, ATP9A, ATRNL1, B3GALT2, BCOR, BDNF, BIN2, BLZF1, BMP1, BPGM, BRCA2, BTNL8, C1orf198, C22orf42, C3orf80, C9orf153, CALCR, CAMKK2, CAPN12, CASD1, CCDC102A, CCDC18, CCDC34, CCDC62, CCL17, CCN5, CCS, CD300C, CD44, CD53, CD6, CD86, CDHR2, CDK17, CDK18, CDO1, CDR2, CEACAM7, CERS4, CFAP263, CH25H, CHGB, CIB4, CIBAR2, CIITA, CLDN1, CLEC4E, COL8A2, COPS3, CORO1B, CPLX1, CSF1, CUX2, CWC15, CYBB, CYP2C18, CYP3A43, CYP4F12, CYP4F8, DACT3, DAPK1, DCD, DECR2, DEFB118, DEFB123, DGAT2, DGUOK, DHRS7B, DKK4, DMGDH, DSN1, EEIG1, EIF5AL1, EMID1, EML3, ENOX2, ENPP6, ENTPD5, EPG5, ESF1, ESRRG, ETDC, FAM149A, FAM228A, FBXO17, FBXO38, FBXO43, FCHO1, FDX1, FECH, FGD2, FGFRL1, FLACC1, FLOT2, FOXN1, FTSJ3, FZD5, G6PC1, GAL, GALNT5, GATA5, GATAD1, GBP6, GC, GFRA2, GHDC, GLYAT, GNA13, GNA15, GPKOW, GPR6, GRID1, GRIN2D, GRIN3A, GUCY1A2, H2AC4, H3C1, H4C3, HDAC9, HDGF, HDHD2, HELQ, HEXA, HHIPL1, HIP1, HMG20A, HRH1, HSD17B4, IFNE, IL17F, IL1RN, IL3RA, ITGB2, JOSD2, KCNB2, KCNH6, KCNU1, KIDINS220, KLC4, KLHL29, KLK2, KRT25, KRT77, KRTAP10-3, KRTAP13-2, LAMA4, LARP1, LGALS16, LOC122539214, LOC128966744, LONRF3, LOXL3, LPAR2, LRRC73, LSM2, LYL1, LYLDT1, MARCO, MBD3L3, MC3R, MDFI, MED12, METTL6, MICAL3, MICU1, MNS1, MRPL1, MRPL23, MRPS15, MTARC2, MTCL2, MTSS1, MTUS1, MUC17, MYH3, NAA11, NAT2, NCCRP1, NCOA1, NDST1, NDUFB10, NECAP1, NGEF, NHLRC4, NHSL2, NKX2-6, NOL4, NOTCH2NLA, NOVA2, NPIPA7, NPTX1, NPW, NSD1, NT5C3B, NUBP2, NUCLEOLIN, NUP62CL, NVL, ONECUT2, OR2A1, OR2F2, OR2L5, OR8B12, PABPC1, PANX3, PARP14, PARP4, PAWR, PDE1C, PDIA4, PDP1, PEAK1, PGAM1, PGBDF, PHF23, PI4K2A, PIGC, PKD2L2, PKIG, PLA2G10, PLA2G2A, PLET1, POMK, PPM1D, PPP1CB, PRAME, PREX1, PROK2, PROM1, PRRT1, PRSS54, PTCRA, PTGFR, PTH2, PTPN1, PTPRK, PTPRN, QARS1, RABGGTB, RAD21L1, RAD23A, RELB, RELT, RGCC, RILPL2, RIMS1, RNASEH2A, RNASEH2B, RPL21, RPL8, RPLP0, RRH, RRM2B, RTF1, S1PR5, SCAMP1, SCAMP2, SCN3A, SCYL3, SEC23IP, SEL1L2, SETMAR, SH3BGRL2, SH3RF2, SHCBP1, SLC13A2, SLC16A14, SLC25A3, SLC26A6, SLC31A1, SLC34A1, SLC35E3, SLC38A1, SLC5A10, SLC9C1, SMC2, SMOC1, SNAI3, SNAP29, SNX20, SNX30, SNX32, SPG11, SPIN2A, SRRM3, SSC5D, STAG2, STAT1, SUGT1, SUN5, SYT15B, TANC1, TARDBP, TEKT1, THOC2, TIMM10B, TMED5, TMEM116, TMEM132A, TMEM170A, TMEM192, TMEM232, TMEM243, TMPRSS7, TNFRSF8, TPBGL, TPM3, TRAK1, TRARG1, TRIL, TRMT61B, TTBK1, TTYH1, TUT1, UBE2I, UBXN2A, UCP3, UGT8, UPF2, USF2, USP19, USP6NL, VAMP5, VEZT, VSIG8, VWA1, WASF1, WDR44, WEE1, XRCC5, ZBTB8A, ZDBF2, ZEB1, ZMYM5, ZNF143, ZNF207, ZNF475, ZNF684, ZNF75A, ZNF800, ZNF91, ZNG1C
Column: 41467_2025_60096_MOESM3_ESM.xlsx-16B_vs_vehicle-Ensembl

Genes (357): AADAT, AATF, ABCB11, ABHD8, ADAMTSL3, ADCY1, ADISSP, AHNAK2, AK4, AK6, ALPP, ANGEL2, ANGPTL2, ANKRD29, ANOS1, AP3B1, APOC2, ARFGEF3, ARSB, ATP6AP2, ATP6V1C2, ATP9A, ATRNL1, B3GALT2, BCOR, BDNF, BIN2, BLZF1, BMP1, BPGM, BRCA2, BTNL8, C1orf198, C22orf42, C3orf80, C9orf153, CALCR, CAMKK2, CAPN12, CASD1, CCDC102A, CCDC18, CCDC34, CCDC62, CCL17, CCN5, CCS, CD300C, CD44, CD53, CD6, CD86, CDHR2, CDK17, CDK18, CDO1, CDR2, CEACAM7, CERS4, CFAP263, CH25H, CHGB, CIB4, CIBAR2, CIITA, CLDN1, CLEC4E, COL8A2, COPS3, CORO1B, CPLX1, CSF1, CUX2, CWC15, CYBB, CYP2C18, CYP3A43, CYP4F12, CYP4F8, DACT3, DAPK1, DCD, DECR2, DEFB118, DEFB123, DGAT2, DGUOK, DHRS7B, DKK4, DMGDH, DSN1, EEIG1, EIF5AL1, EMID1, EML3, ENOX2, ENPP6, ENTPD5, EPG5, ESF1, ESRRG, ETDC, FAM149A, FAM228A, FBXO17, FBXO38, FBXO43, FCHO1, FDX1, FECH, FGD2, FGFRL1, FLACC1, FLOT2, FOXN1, FTSJ3, FZD5, G6PC1, GAL, GALNT5, GATA5, GATAD1, GBP6, GC, GFRA2, GHDC, GLYAT, GNA13, GNA15, GPKOW, GPR6, GRID1, GRIN2D, GRIN3A, GUCY1A2, H2AC4, H3C1, H4C3, HDAC9, HDGF, HDHD2, HELQ, HEXA, HHIPL1, HIP1, HMG20A, HRH1, HSD17B4, HYDIN, IFNE, IL17F, IL1RN, IL3RA, ITGB2, JOSD2, KCNB2, KCNH6, KCNU1, KIDINS220, KLC4, KLHL29, KLK2, KRT25, KRT77, KRTAP10-3, KRTAP13-2, LAMA4, LARP1, LGALS16, LONRF3, LOXL3, LPAR2, LRRC73, LSM2, LYL1, LYLDT1, MARCO, MBD3L3, MC3R, MDFI, MED12, METTL6, MICAL3, MICU1, MNS1, MRPL1, MRPL23, MRPS15, MTARC2, MTCL2, MTSS1, MTUS1, MUC17, MYH3, NAA11, NAT2, NCCRP1, NCOA1, NDST1, NDUFB10, NECAP1, NGEF, NHLRC4, NHSL2, NKX2-6, NOL4, NOVA2, NPIPA7, NPTX1, NPW, NSD1, NT5C3B, NUBP2, NUCLEOLIN, NUP62CL, NVL, ONECUT2, OR2A1, OR2F2, OR2L5, OR8B12, PABPC1, PANX3, PARP14, PARP4, PAWR, PDE1C, PDIA4, PDP1, PEAK1, PGAM1, PGBDF, PHF23, PI4K2A, PIGC, PKD2L2, PKIG, PLA2G10, PLA2G2A, PLET1, POMK, PPIAP60, PPM1D, PPP1CB, PRAME, PREX1, PROK2, PROM1, PRRT1, PRSS54, PTCRA, PTGFR, PTH2, PTPN1, PTPRK, PTPRN, RABGGTB, RAD21L1, RAD23A, RELB, RELT, RGCC, RILPL2, RIMS1, RNASEH2A, RNASEH2B, RPL21, RPL8, RPLP0, RRH, RRM2B, RTF1, S1PR5, SCAMP1, SCAMP2, SCN3A, SCYL3, SEC23IP, SEL1L2, SETMAR, SH3BGRL2, SH3RF2, SHCBP1, SLC13A2, SLC16A14, SLC25A3, SLC26A6, SLC31A1, SLC34A1, SLC35E3, SLC38A1, SLC5A10, SLC9C1, SMC2, SMOC1, SNAI3, SNAP29, SNX20, SNX30, SNX32, SPG11, SPIN2A, SRRM3, SSC5D, STAG2, STAT1, SUGT1, SUN5, TANC1, TARDBP, TEKT1, THOC2, TIMM10B, TMED5, TMEM116, TMEM132A, TMEM170A, TMEM192, TMEM232, TMEM243, TMPRSS7, TNFRSF8, TPBGL, TPM3, TRAK1, TRARG1, TRIL, TRMT61B, TTBK1, TTYH1, TUT1, UBE2I, UBXN2A, UCP3, UGT8, UPF2, USF2, USP19, USP6NL, VAMP5, VEZT, VSIG8, VWA1, WASF1, WDR44, WEE1, XRCC5, ZBTB8A, ZDBF2, ZEB1, ZMYM5, ZNF143, ZNF207, ZNF684, ZNF75A, ZNF800, ZNF91
Column: 41467_2025_60096_MOESM3_ESM.xlsx-16B_vs_vehicle-Gene_Name

Paper: PMC12103576
